Gene lists read by software from the paper's tables and supplementary files (Rummagene). Names were converted to human gene symbols, whatever the organism studied; row order is not kept.

Genes (28): ADAMTS13, ADAMTSL2, ATP4B, BARHL1, BRD3, CFAP77, COL5A1, DDX31, FCN1, FCN2, GAS6, GTF3C4, HMG20A, MTHFD1L, MYO1E, MYO5A, NR3C2, NTNG2, OLFM1, RXRA, SARDH, SETX, SLC2A6, SPACA9, TSC1, TTF1, VAV2, WDR5
Column: 41467_2018_6130_MOESM6_ESM.xlsx-Sheet1-Supplementary_Data_4_Copy_number_enrichment_analysis_result
Caption: diversified samples was evident. Among the top 10 genes ranked by differential expression analysis, RAD5**4**  Supplementary Data 4

Genes (150): ABCE1, ACAP1, ACTL6A, ACTN1, ADIPOQ, AIM2, ARHGAP6, AZIN1, BIRC5, BMP8A, BRCA1, BTN2A2, BUB1B, C1QBP, CCDC28A, CCN1, CCN2, CCNA2, CDC42EP3, CDC45, CDCA3, CDCA8, CDHR2, CENPC, CEP76, CHEK1, CMC2, CTPS1, CTSC, DCK, DCUN1D4, DERL2, DNM3, DPH5, DPP4, DPYSL3, ECT2, EGR1, EIF4ENIF1, EMC6, EMC8, EXOSC8, FANCG, FANCI, FOS, FOSB, FRMD4B, FZD7, GABBR2, GADD45B, GALNT10, GINS2, GINS3, GLTP, GOSR2, GTF2B, HHEX, HPS4, HRK, IGFLR1, INSIG1, IRAK3, IRF8, JUNB, KALRN, KARS1, KIFC1, KLC1, KLF2, KSR1, LAP3, LMNA, MAD2L1, MCM10, MCM2, MCM5, MCM6, MCM7, MDC1, MED13L, MELK, MELTF, MPHOSPH6, MRPL16, MSC, MTHFSD, MTNR1A, MUC16, NCAPG, NIPSNAP1, NR1H3, NR4A1, NSD2, NUP153, NUP88, OIP5, OMD, PCID2, PCNA, PDE10A, PDIA4, PDLIM3, PDS5A, PEA15, PEX1, PIMREG, POLDIP2, PPME1, PSMC3IP, PTPN2, RAB2A, RAD54L, RANBP1, RFC3, RHOB, RPAIN, SEMA4G, SENP3, SH3GLB1, SIK1, SLC25A17, SMC2, SOAT1, SOS2, SPAG5, SRSF3, SUV39H2, SYF2, TEFM, TFAP2C, TFEC, THOC5, TIAM2, TIMELESS, TK1, TLR2, TMEM11, TMEM97, TRIM29, TRPV2, TSFM, TSPAN9, TSR1, TTK, TUBB, UBE2G1, UMPS, USP10, ZAP70, ZFP36
Column: 41467_2018_6130_MOESM4_ESM.csv--Unnamed_1
Caption: cancer were deregulated according to cancer nuclear morphological diversification, including LMNA, Lamin B1 and B**2**  Supplementary Data 2

Genes (280): AARS1, ADAD2, ADAT1, AHNAK, ALDH1A3, ALG3, AMER1, ANKRD10, ANKRD46, AP4S1, APCDD1L, APEX2, ARAF, ARB2A, ARFIP2, ARFRP1, ARG1, ARHGAP26, ARPC1A, ART3, ARX, ASPRV1, ATP2B1, ATP6V0B, ATP8A1, BCL2L2, BICRA, BICRAL, BIRC2, BMP2K, BRCA1, BTG3, BYSL, C11orf58, C19orf18, C5orf24, C6orf15, C9orf85, CA5B, CADM3, CALB1, CAMK1D, CAMSAP1, CAND1, CCDC6, CCL2, CCL22, CD163L1, CD44, CENPI, CENPK, CENPN, CENPP, CEP170, CHD2, CIAPIN1, CILK1, CLEC1A, CLGN, CLOCK, CNKSR2, CNRIP1, COG4, CRYBB2, CRYM, CSTF2, CWF19L2, CXorf58, DAPK1, DEDD2, DENND4C, DLG3, DMP1, DNAAF4, DNAJC15, DNAJC25, DNAJC5, DYNLT3, EDDM3A, EFEMP2, EHHADH, EIF2B4, EIF4A3, EMC10, ENDOG, ERBIN, EYA2, FABP2, FAT1, FCF1, FGD1, GAB3, GABARAP, GABRR2, GDF15, GFOD1, GLE1, GLG1, GNAL, GNL3L, GPR18, GSPT2, GSTA5, GYPB, GZF1, H1-6, H4C1, HAUS3, HBZ, HDAC6, HDAC8, HIF1AN, HMGN4, HPX, ICA1, IFT140, IGFLR1, IMPG2, ITPKB, KAT6B, KCNG1, KCNH5, KITLG, KLF8, KLHL4, KLHL6, KLK10, KRABD2, KRABD4, KRT74, LAMP1, LARP7, LIAS, LOX, LRRC39, LSM6, MAFK, MAGEH1, MAGT1, MAOA, MAP1LC3A, MAU2, MGMT, MID1IP1, MKS1, MMGT1, MMP21, MYOD1, NCBP3, NELFB, NEO1, NFE2L2, NIPAL2, NKD1, NOG, NONO, NPVF, NR2F6, NREP, NSD2, NUCLEOLIN, NXF1, NXNL1, NXPE1, OGFOD3, OGT, ORMDL2, PABIR3, PACS1, PCSK1N, PHF8, PIGA, PIGO, PLCL1, PNISR, POLR1C, POU1F1, PPP2R2D, PRDX4, PRIM2, PRKAB2, PRR22, PTPN13, PTPN3, PTPRO, RAB1A, RGS13, RND3, RNF213, RNF43, RPGR, RPS6KA3, RSRC1, RUNX3, SACM1L, SACS, SART1, SAT1, SCHIP1, SCN1B, SEC13, SEC24B, SENP6, SF3A3, SH3BGRL, SKA2, SLC18B1, SLC25A43, SLC2A6, SLC35A2, SLC71A2, SLC7A9, SLC9A7, SLITRK2, SMC2, SMC5, SMOX, SMPX, SMUG1, SNAPC1, SOX3, SPEF1, SPTSSA, SREK1, SRF, SRPX, STIM2, STOML3, SYNCRIP, TAS2R19, TAS2R4, TBC1D19, TCF12, TCP11L1, TENT4A, TFB1M, TM6SF1, TMCC1, TMEM182, TMEM184C, TMEM207, TMEM79, TP53, TPH1, TPRG1, TRAF7, TRAPPC10, TRAPPC2, TRO, TSC22D2, TUBAL3, UBA1, UBA6, UBAC1, UBE2K, UBE3A, UBQLN2, UCK1, UGT8, USF1, USP13, USPL1, UTP14C, VAMP4, VIPR1, WDR44, WDR45, WFDC3, WNT6, XK, YY2, ZBTB14, ZBTB21, ZDHHC1, ZDHHC7, ZGRF1, ZNF512, ZNF584, ZNF703, ZNF75D
Column: 41467_2018_6130_MOESM7_ESM.xlsx-Sheet1-Supplementary_Data_5_Methylation_data_analysis_result
Caption: diversified samples was evident. Among the top 10 genes ranked by differential expression analysis, RAD**5**  Supplementary Data 5

Paper: PMC6156340
